Paper: PMC8276043
Source: Rummagene, which extracts columns of genes from supplementary tables. Genes are given as human symbols even where the study used another organism, and not in the table's order.

Column: Table_1.XLSX-1000target-gen
Caption: eRNA-driven genes. Finally, we identified 54 eRNAs and 199 target genes as prognosis-associated genes (**Supplementary Table 1**)  In 1,000 iterations, eRNAs and target genes appeared more than or equal to 700 times  Click here for additional data file
Genes (1725): A2M, A2ML1, AADAT, ABCA2, ABCB4, ABCC4, ABI3, ABLIM1, ABT1, ABTB2, ACADM, ACADS, ACAP3, ACHE, ACOT11, ACOT7, ACOXL, ACP6, ACSL1, ACTA1, ACTL6B, ACTN3, ACTR3C, ACY3, ACYP2, ADA, ADAM12, ADAM17, ADAMTS14, ADAMTS16, ADAMTS2, ADCY1, ADCY2, ADRA2C, AEN, AFG2B, AFP, AFTPH, AGA, AGAP4, AGAP5, AGPAT5, AHR, AHRR, AHSG, AIG1, AIP, AK4, AKR1C3, AKR1C4, ALB, ALDH1A1, ALDH1A3, ALDH3A1, ALDH3A2, ALOX5AP, ALPL, AMOTL1, AMOTL2, AMT, AMY2B, ANKK1, ANKRD33B, ANKRD34B, ANKRD49, ANO1, ANO9, ANXA4, AOC2, AOC3, APLP1, APOA5, APOBEC3C, APOBEC3D, APOBEC3F, APOBEC3H, APOC3, APPL2, ARAP2, ARAP3, AREG, ARFGAP1, ARGLU1, ARHGAP10, ARHGAP25, ARHGAP33, ARHGAP40, ARHGAP44, ARHGAP8, ARHGEF10L, ARHGEF17, ARHGEF26, ARHGEF4, ARHGEF6, ARL10, ARL15, ARL2, ARL4C, ART5, ARV1, ARVCF, ASAH1, ASAH2, ASAP1, ASB2, ASPH, ASPRV1, ASTN1, ATAD1, ATL3, ATP1B1, ATP2A1, ATP6AP1, ATP6V0E2, ATP6V1B1, ATP6V1B2, ATP6V1F, ATP7B, ATP9A, ATRNL1, AURKA, AURKAIP1, AVIL, AVPI1, B3GALT2, B3GAT1, B9D1, BAALC, BACE2, BAG3, BAHCC1, BAMBI, BASP1, BATF2, BATF3, BCAT1, BCL11A, BCO2, BCOR, BDH1, BDNF, BEND4, BEND7, BHLHE40, BIRC7, BMAL1, BMAL2, BMP1, BMP4, BMP7, BMPER, BMPR1B, BNC2, BOC, BOD1, BRAT1, BRI3BP, BTG1, BTLA, C10orf71, C11orf52, C11orf71, C14orf132, C1GALT1, C1QTNF6, C1RL, C1S, C1orf198, C22orf42, C2orf69, C2orf72, C3AR1, C4BPA, C4BPB, C5orf34, C6orf136, CA2, CA8, CAB39, CABLES2, CABP1, CACNA1S, CADM1, CADM4, CADPS, CALB1, CALHM2, CALM1, CALM2, CALML3, CALML5, CAMK1G, CAMK2N1, CAND2, CARD16, CASP1, CASP3, CAT, CATSPER1, CATSPER3, CAV1, CAV2, CAV3, CBFA2T2, CBFA2T3, CBR1, CBS, CBX7, CC2D2B, CCDC136, CCDC18, CCDC39, CCDC74A, CCDC80, CCDC85A, CCDC88B, CCDC93, CCHCR1, CCN2, CCN5, CCNJ, CCNK, CCNL1, CCNL2, CCR6, CCS, CD109, CD200R1, CD274, CD302, CD44, CD55, CD58, CD9, CD93, CDA, CDC42BPA, CDC42BPG, CDC42EP3, CDC45, CDH15, CDHR1, CDK18, CDK20, CDK6, CDKN1C, CDKN2A, CDKN2B, CELF2, CENPH, CENPM, CENPW, CEP43, CEP57L1, CETN3, CFAP20DC, CFL1, CGNL1, CHAC1, CHCHD4, CHKA, CHPF, CHRNA1, CHRNA10, CHRNA9, CHST10, CITED4, CIZ1, CLDN11, CLDN15, CLDN23, CLDN5, CLEC2B, CLEC4A, CLEC4G, CLIC2, CLIC3, CLNK, CLPTM1L, CLSTN3, CLXN, CLYBL, CMBL, CNIH2, CNPY4, CNTLN, CNTNAP3, COL13A1, COL16A1, COL1A1, COL25A1, COL5A1, COL6A1, COL6A2, COL8A1, COMTD1, CORO7, COX5B, COX6B1, CPN2, CPT1A, CPVL, CPZ, CRCT1, CRIP1, CRIP2, CRKL, CRLF3, CROCC, CROT, CRYBA4, CRYBB1, CRYGS, CSF1, CSRP1, CST3, CTHRC1, CTNNB1, CTSD, CTSW, CTTNBP2NL, CTXN1, CUL7, CXCL1, CXCL14, CXCR3, CXCR4, CXXC4, CXXC5, CYP1B1, CYP26A1, CYP27A1, CYP27B1, CYP2J2, CYP3A5, CYP3A7, CYP4F12, CYP4F3, CYP7B1, CYRIA, CYYR1, DAGLA, DAPL1, DAPP1, DARS1, DBNDD1, DCAF13, DCBLD2, DCLK2, DCP1B, DDB2, DDIT4L, DDR1, DDX59, DEDD2, DEPDC1B, DET1, DGAT2, DGCR6, DGCR6L, DGCR8, DHRS12, DHRS13, DHRS7, DHX38, DIDO1, DIPK2B, DIRAS2, DIRAS3, DISC1, DKK1, DKK3, DLK1, DLX3, DLX6, DMBX1, DMC1, DNAJB14, DNASE1L1, DNM1, DNMT3A, DNMT3B, DOCK5, DOCK8, DOK7, DPP4, DPPA2, DPPA4, DPY19L4, DRAP1, DRC4, DRD2, DTL, DTX4, DUSP1, DUSP10, DUSP22, DUSP26, DUSP5, DUSP8, DYDC2, DYNC2I1, DYRK2, EBF3, ECEL1, ECT2, EDIL3, EDNRA, EDNRB, EEF1A1, EEF1A2, EEIG1, EEPD1, EFEMP1, EFHD2, EFR3B, EHBP1, EHF, ELAVL2, ELL2, ELOVL2, ELOVL4, EML1, EMP1, EMX2, ENC1, ENO2, ENPP1, ENPP4, ENPP5, ENTPD6, EPAS1, EPB41, EPCAM, EPGN, EPHB6, EPPK1, EREG, ERMAP, ERRFI1, ESM1, ESPN, ESRP1, ETHE1, ETNK1, ETNK2, ETS1, ETS2, ETV6, EXOC3L4, EXTL2, EYA4, F13A1, F3, FAAH, FAM111A, FAM111B, FAM114A2, FAM117A, FAM120A, FAM151B, FAM169A, FAM171A1, FAM20C, FAM43A, FAM89A, FAM9B, FANCA, FANCI, FANCL, FAP, FBLIM1, FBLN1, FBRSL1, FBXL12, FBXL19, FBXO16, FCGR2B, FCGR2C, FCHSD2, FCRL1, FCRL2, FCRLA, FCRLB, FERMT3, FETUB, FGD3, FGF1, FGF8, FGFBP3, FGL1, FHDC1, FIGN, FJX1, FKBP4, FLI1, FLNC, FLOT2, FLVCR1, FOSL1, FOXA1, FOXA2, FOXC2, FOXD1, FOXD2, FOXD3, FOXF1, FOXL1, FOXO1, FOXP4, FRY, FTCD, FUT4, FUT8, FZD1, FZD10, FZD6, G0S2, GAB2, GABRP, GAD1, GAL3ST3, GALM, GALNS, GALNT3, GARIN1B, GAS1, GAS6, GASK1B, GATM, GBGT1, GCNT2, GCNT4, GDNF, GEM, GFI1B, GGCT, GIGYF1, GIMAP4, GIMAP6, GIMAP7, GIMAP8, GJB1, GKAP1, GLB1L2, GLB1L3, GLDC, GLI2, GLRX, GLRX5, GLUL, GMDS, GNAI1, GNAO1, GNB1L, GNG11, GNG12, GNGT2, GNMT, GNS, GPC1, GPHA2, GPHN, GPNMB, GPR153, GPR157, GPR15LG, GPR160, GPR173, GPR20, GPR55, GPR63, GPR85, GPRC5A, GPRIN1, GPX8, GRAMD1B, GRB10, GREB1, GRHL1, GRHL3, GRIK5, GSDMC, GSDMD, GSN, GSTM1, GSTM2, GSTM3, GSTM4, GSTM5, GSTP1, GTF2H2C, GTF2H4, GTPBP1, GTSF1L, GULP1, GYPA, GYPB, GYPE, H2AZ1, H2BC18, H3C13, H6PD, HAS2, HBE1, HBG2, HCCS, HCST, HDAC2, HDDC3, HEATR6, HEPACAM, HEPH, HERC5, HERC6, HES1, HES4, HES5, HES6, HEY1, HEY2, HIF1A, HIVEP2, HK2, HMCN1, HMGA1, HMGA2, HMGN1, HMMR, HMOX1, HMSD, HNF1B, HNMT, HOXA1, HOXA10, HOXA11, HOXA13, HOXB2, HOXB3, HOXB4, HOXC10, HOXC11, HOXC13, HOXC4, HOXC5, HOXC6, HOXC9, HOXD1, HOXD3, HOXD4, HOXD8, HOXD9, HP, HPGD, HPR, HPRT1, HR, HRCT1, HS3ST1, HS3ST3B1, HSD11B1, HSD11B1L, HSD3B7, HSF2BP, HSPB2, HSPB6, HTR1F, HTRA3, HYAL1, HYAL3, ICA1, ID2, ID4, IDI2, IDUA, IER5L, IFI27L2, IFI35, IFITM1, IFITM2, IFITM3, IFNG, IGF2, IGFBP1, IGFBP2, IGFBP3, IGFBP7, IGFBPL1, IGFL1, IGFL2, IGFL3, IGFLR1, IGSF8, IGSF9B, IKZF2, IL12A, IL13RA1, IL1R1, IL1R2, IL22RA1, IL2RA, IL2RG, IL33, IL6, ILDR2, INA, INPP4B, INPP5B, INS, INSIG2, INTU, IQCE, IQSEC1, IRAG1, IRF2, IRF2BP2, IRF4, IRF5, IRS2, IRX1, IRX4, IRX5, ISG15, ITGA10, ITGA3, ITGA4, ITGB1, ITGB1BP2, ITGB2, ITGB8, ITIH2, ITIH5, ITM2C, IVL, JAK1, JAKMIP1, JAM2, JAM3, JUN, KAZALD1, KBTBD11, KCND2, KCNE2, KCNIP1, KCNIP2, KCNJ10, KCNK12, KCNMB1, KCNN4, KCNQ2, KCNQ4, KCNS2, KCTD10, KCTD4, KDM1A, KDR, KIAA0040, KIAA1755, KIF14, KIF21B, KIF23, KIF25, KIFAP3, KIRREL2, KIRREL3, KIT, KLC4, KLF12, KLF15, KLF6, KLF7, KLHDC8A, KLHL17, KLHL35, KLRC1, KLRC2, KLRC3, KLRC4, KLRF1, KLRF2, KLRK1, KNDC1, KNG1, KPRP, KRABD3, KRT13, KRT14, KRT15, KRT16, KRT19, KRT31, KRT34, LAMA5, LAMB2, LAMB3, LAPTM5, LAS1L, LBH, LCA5, LCE1C, LCE1F, LCE3D, LCE6A, LCP2, LCTL, LDB2, LEF1, LEMD1, LGALS14, LGR4, LHX1, LHX4, LIFR, LILRB1, LILRB4, LMBR1, LMCD1, LMX1B, LONRF1, LONRF2, LONRF3, LOX, LOXL2, LPAR1, LPCAT1, LPL, LPP, LPXN, LRATD1, LRATD2, LRFN3, LRRC1, LRRC27, LRRC3, LRRC32, LRRC61, LRRC69, LRRC8C, LRRFIP1, LRRK1, LRRK2, LRRN2, LSG1, LSM3, LSM6, LTBP1, LUZP1, LY6D, LY75, LY86, LY96, LYST, LZTR1, LZTS1, MACC1, MACROD1, MACROH2A2, MAFK, MAGEA1, MAGEF1, MAGOH, MAL2, MALL, MAN1C1, MAN2A2, MAP2K6, MAP3K11, MAP3K9, MAP4K3, MAP7D1, MAPK1, MAPK15, MAPK7, MAPK8IP1, MAPK9, MARCKS, MARK1, MAST4, MAT1A, MATCAP2, MATN1, MATN3, MBOAT4, MC1R, MCEE, MCM2, MCM5, MCM7, MDFI, MDFIC, ME3, MED12L, MED22, MEF2C, MEIS1, MET, MFAP2, MFAP3L, MFAP4, MFHAS1, MFSD6, MFSD6L, MGAT4A, MICAL2, MICALL2, MICB, MID1IP1, MIS18A, MITF, MKS1, MME, MMP1, MMP10, MMP17, MMP3, MN1, MOB2, MOGAT2, MOGAT3, MOSPD1, MPHOSPH9, MPP7, MR1, MRAP2, MRPL20, MRPL23, MRPL39, MRPS28, MRPS30, MRPS6, MRRF, MS4A1, MS4A6A, MSH2, MSH6, MSI1, MSN, MST1, MSX2, MTSS1, MTUS1, MXD1, MYB, MYCN, MYH10, MYLIP, MYO10, MYO1G, MYOD1, MYOM3, MYT1, MZT2A, N4BP2L1, N4BP3, NAA11, NAALADL1, NAMPT, NAV1, NBPF11, NBPF4, NBPF6, NCAPG2, NCEH1, NCF2, NCOA3, NCOA7, NCR1, NDUFB9, NDUFS6, NDUFS8, NEBL, NECAB1, NEDD9, NEFL, NEK2, NEK3, NENF, NET1, NEU4, NEURL1B, NF2, NFIL3, NFKBIZ, NFYA, NGFR, NHP2, NICN1, NINJ2, NINL, NIPA1, NIPAL2, NIPSNAP1, NKAIN4, NKD2, NLRP10, NMU, NNAT, NNMT, NOC2L, NOD1, NODAL, NOTCH1, NPAS2, NPDC1, NPEPL1, NPL, NQO2, NR1D2, NR2F1, NR3C1, NR5A1, NRARP, NRCAM, NRG2, NRIP3, NRXN1, NSUN2, NSUN4, NT5C2, NTF3, NTN1, NUAK2, NUDT10, NUDT11, NUDT18, NUDT3, NXNL2, OGFR, OGFRL1, OGT, OLFM1, OLR1, OR1L8, OR2AT4, OR51B4, OR51B6, OR51M1, ORAI3, OSBPL2, OSR1, OTUB2, OTX2, OXGR1, OXTR, P2RX2, P2RY1, P2RY2, P4HA3, PAAF1, PABIR2, PACC1, PADI3, PAFAH1B3, PAG1, PAIP2B, PAM16, PAMR1, PAPSS2, PAQR3, PAQR6, PAQR9, PARP11, PARVA, PAX5, PCBP1, PCBP3, PCDH1, PCDH10, PCDH18, PCGF6, PCMTD1, PCOLCE2, PCSK6, PCYOX1, PDCD1, PDCD10, PDCD1LG2, PDCD2, PDE5A, PDE6B, PDE6G, PDE8B, PDK1, PDK4, PDLIM4, PDP1, PDZK1IP1, PDZRN3, PEDS1, PEG3, PELI1, PER2, PEX39, PFKFB2, PFKFB3, PGLYRP4, PGM2L1, PGM5, PGRMC2, PHC1, PHF10, PHF19, PHF2, PHLDB3, PHOSPHO1, PHYHIPL, PI4KA, PIERCE1, PIK3C2B, PIK3R5, PINX1, PIP5K1B, PIPOX, PIR, PITX1, PIWIL4, PKDCC, PKIG, PKNOX2, PLAC8, PLAT, PLCH2, PLEC, PLEKHA2, PLEKHG4B, PLEKHN1, PLG, PMEPA1, PMF1, PMFBP1, PNMA3, PNOC, PODXL2, POFUT2, POFUT4, POMC, PON2, POP7, POU3F1, PPARGC1A, PPAT, PPDPF, PPFIA4, PPM1F, PPM1J, PPM1K, PPP1R15B, PPP1R3B, PPP1R3D, PPP1R9B, PPP2R5A, PRCP, PRDM16, PRDX3, PRF1, PRICKLE2, PRKAA2, PRKAG3, PRKCD, PRKCZ, PRNP, PRODH, PRODH2, PROKR2, PROM1, PROX1, PRPF4, PRR15, PRR16, PRR18, PRR19, PRR3, PRR4, PRR5, PRR9, PRRX1, PRRX2, PRSS23, PRSS50, PRSS53, PSCA, PSD3, PSG1, PSMD6, PSMG3, PSMG4, PTCH1, PTGER3, PTGS1, PTK6, PTK7, PTP4A3, PTPN6, PTPRC, PTPRN2, PTPRU, PTTG1IP, PTX3, PUS10, PUSL1, PVRIG, PWWP2B, PXDN, PYGB, PZP, RAB11FIP1, RAB11FIP2, RAB17, RAB39B, RAB6B, RAB6C, RABAC1, RAD51AP1, RAD54B, RAE1, RAMP2, RANBP1, RANBP17, RANBP6, RASA1, RASAL2, RASGRP2, RASL10A, RASSF10, RASSF4, RASSF6, RASSF8, RBM11, RBM20, RBM24, RBM33, RBP1, RBP5, RCAN2, RCCD1, RCHY1, RCN1, RD3, RECK, REEP3, REL, RELT, REPIN1, RET, REXO2, RFPL3, RFT1, RFTN1, RFX3, RGS1, RGS13, RGS16, RHBG, RHCG, RHD, RHOC, RHOH, RHOXF2, RHOXF2B, RHPN1, RIBC2, RIC3, RIMKLB, RIMS4, RIPK4, RLBP1, RMND5B, RNASEH2C, RNASEL, RNASET2, RND2, RND3, RNF112, RNF122, RNF123, RNF139, RNF144A, RNF145, RNF149, RNF150, RNF19A, RNF223, RNF24, RNF32, RNF44, RNFT1, ROCK2, RORB, RPL32, RPL34, RPL4, RPLP0, RPRM, RPS21, RPS3, RPS6KB1, RRBP1, RSPH1, RSPH3, RTL1, RUMY1, RUMY2, RUNX1, RUNX3, RXFP4, RXRA, S100A9, S1PR1, SACK1H, SACS, SAFB2, SALL4, SAMD10, SAMD14, SAMD5, SAP25, SART1, SATB1, SAXO6, SCAF4, SCARF2, SDC4, SDK1, SEMA3B, SEMA3D, SEMA3F, SEMA5A, SEMA6A, SERINC2, SERP2, SERPINB10, SERPINB8, SERPINC1, SERPIND1, SERPINE1, SERPINI1, SEZ6, SFMBT2, SFRP5, SFT2D1, SFXN3, SGCA, SGK1, SH2D4A, SH3BP4, SH3GLB2, SH3PXD2B, SH3TC1, SH3YL1, SHISA3, SIK1, SIM2, SIX2, SIX3, SLC12A2, SLC12A7, SLC12A9, SLC15A3, SLC16A10, SLC16A2, SLC16A3, SLC16A9, SLC17A5, SLC17A9, SLC1A3, SLC1A4, SLC22A15, SLC22A4, SLC22A5, SLC25A1, SLC25A10, SLC25A24, SLC25A25, SLC25A27, SLC25A33, SLC25A37, SLC25A4, SLC25A43, SLC29A2, SLC2A1, SLC2A6, SLC30A1, SLC35F5, SLC37A1, SLC38A5, SLC39A10, SLC39A14, SLC44A3, SLC44A5, SLC45A4, SLC47A1, SLC4A3, SLC5A1, SLC5A3, SLC5A4, SLC5A9, SLC6A11, SLC6A6, SLC6A9, SLC7A11, SLC7A14, SLCO2B1, SLFN11, SLFN12, SLFNL1, SLITRK3, SMAD6, SMOX, SNAP29, SNAPC1, SNCA, SNCB, SNRPG, SNTB1, SNTG2, SNX18, SNX24, SNX25, SNX32, SNX5, SOCS3, SOX1, SOX11, SOX13, SOX2, SOX21, SOX5, SOX7, SP140, SP140L, SP5, SP8, SPATA13, SPATA9, SPDYA, SPDYE3, SPI1, SPINK13, SPINK5, SPINT1, SPIRE2, SPON2, SPPL2A, SPRED2, SPRR1A, SPRR2A, SPRR2D, SPRR2E, SPRR2F, SPRR2G, SPRR3, SPRR4, SPRY4, SPTBN2, SRC, SRD5A1, SRGAP2, SRGAP3, SRL, ST3GAL1, ST3GAL6, ST6GAL1, ST6GALNAC5, STAG3, STARD13, STC1, STC2, STEAP1, STIL, STK32A, STK35, STMN3, STOM, STRA6, STX16, STX3, STYK1, SULF1, SULF2, SULT1C2, SULT1C4, SUSD3, SYCP2, SYCP2L, SYK, SYPL2, SYT13, SYT17, SYT6, SYT7, SYT8, TACC1, TAGAP, TAL1, TANC2, TARBP1, TARS1, TATDN1, TBC1D30, TBC1D8, TBK1, TBL1X, TBPL1, TBX1, TBX10, TBX15, TBX19, TBX5, TCF19, TCF20, TCF21, TCFL5, TCIRG1, TCL1A, TCL1B, TEAD1, TEAD4, TERT, TFAP2A, TFAP2C, TFCP2L1, TFPI2, TFR2, TGFBR2, THAP7, THBS2, THBS4, TIA1, TIMM44, TINAGL1, TIPARP, TJP1, TKT, TLCD4, TLE1, TLL1, TLR4, TM4SF1, TM4SF18, TM4SF19, TM7SF3, TMEM108, TMEM121, TMEM132A, TMEM132D, TMEM144, TMEM151A, TMEM161B, TMEM17, TMEM171, TMEM184A, TMEM200B, TMEM216, TMEM33, TMEM44, TMEM52, TMEM64, TMEM74, TMPRSS2, TNFRSF13C, TNFRSF14, TNFRSF18, TNFRSF19, TNFRSF1A, TNFRSF9, TNFSF10, TNFSF18, TNFSF4, TNIK, TNKS, TNNI1, TNNI2, TNNT2, TNS3, TOP1MT, TOP3B, TOX2, TP73, TPD52, TPRN, TPST1, TPST2, TRAF3IP3, TRIB1, TRIM2, TRIM29, TRIM52, TRIM61, TRMT1L, TRMT2A, TRPM7, TRPV6, TSC22D2, TSHZ2, TSPAN18, TTC12, TTC39A, TTC9, TTLL4, TTYH3, TUB, TUBB2A, TUBB2B, TUBD1, TULP4, TWIST2, TXNDC11, TYROBP, TYW2, U2AF1L4, UAP1L1, UBAC1, UBE3A, UCKL1, UFSP1, UGDH, UNC119B, UNC45B, UNC5CL, UNC93A, UPK1A, UPK3A, UQCRC2, UQCRH, URGCP, USP15, VAPB, VARS2, VAT1, VCAM1, VEGFA, VEZF1, VIPR2, VLDLR, VPS25, VSIG2, VSIG4, VSTM2B, VWDE, VWF, WDFY4, WDR27, WFDC2, WFS1, WIF1, WIPF1, WNK4, WNT2B, WNT5A, WNT7B, WT1, WWP1, XDH, XKR5, YBEY, YOD1, YTHDF1, ZAP70, ZBED3, ZBP1, ZBTB10, ZBTB20, ZBTB37, ZC3H12A, ZC3H12B, ZCCHC18, ZCCHC7, ZDHHC11, ZDHHC22, ZEB2, ZFHX4, ZFP14, ZFP62, ZFP91, ZFPM2, ZFTA, ZIC1, ZMAT3, ZMIZ1, ZMYND8, ZNF100, ZNF117, ZNF121, ZNF133, ZNF138, ZNF146, ZNF22, ZNF260, ZNF273, ZNF30, ZNF337, ZNF366, ZNF395, ZNF428, ZNF429, ZNF43, ZNF462, ZNF467, ZNF493, ZNF496, ZNF503, ZNF512B, ZNF516, ZNF518A, ZNF562, ZNF563, ZNF572, ZNF608, ZNF652, ZNF670, ZNF678, ZNF703, ZNF704, ZNF705G, ZNF775, ZNF778, ZNF782, ZNF783, ZNF787, ZNF792, ZNF862, ZNF91, ZNG1B, ZNG1F, ZNRF3

Column: fgene-12-676845.nxml--Target_gene
Caption: < 0.05. We identified nine relationships consisting of six eRNAs and nine target genes (**Table 2**)  List of eRNAs and eRNAs-driven genes associated with overall survival derived from enhancersFANCAMC1RSPIRE2UNC5CLRPL32P3GIMAP4MAPK15ZNF467ZNF862
Genes (8): FANCA, GIMAP4, MAPK15, MC1R, SPIRE2, UNC5CL, ZNF467, ZNF862
